Paper: PMC5351635
Source: Rummagene, which extracts columns of genes from supplementary tables. Genes are given as human symbols even where the study used another organism, and not in the table's order.

Column: oncotarget-08-6330.nxml--Target_gene
Caption: As shown in Figure **1**  Major characteristics of enrolled studiesAPC/E-cadherinP16RASSF1ARUNX3TFPI2SOX17BCL6BXAF1MINT2TIMP-3Spastic paraplegia-20SFRP1APCPCDH10OSR2:VAV3:PPFIA3
Genes (12): APBA2, APC, BCL6B, CDKN2A, PCDH10, RASSF1, RUNX3, SFRP1, SOX17, TFPI2, TIMP3, XAF1
